Paper: PMC11698715
Gene lists read by software from the paper's tables and supplementary files (Rummagene). Names were converted to human gene symbols, whatever the organism studied; row order is not kept.

Column: 41598_2024_Article_84900.nxml-Table_2-Proteins
Genes (12): C2, C3, C5, C6, C7, C9, CFB, CFH, CFHR1, CFHR3, CFHR5, CFI
